Paper: PMC2760886
Gene lists read by software from the paper's tables and supplementary files (Rummagene). Names were converted to human gene symbols, whatever the organism studied; row order is not kept.

Column: 1471-2105-10-315.nxml--Unnamed_0
Caption: cross-correlations between genes not-in-the-pathway and canonical components of the Glioma-pathway are reported in Table **2**  Cross-correlations of remaining genes with canonical variates of the pathway genesC2CD68CENPFCLTBSERPINB1EPB49FCGR2AFCGR2BFCGR3ACXCL2LYNNEF3NEFLNRGNRAB3ASNCGSTK6TNFAIP2VSNL1VAMP8CCNB2PHYHIPTACC3NPC2UBE2CSULT4A1OSTF1MS4A4ASLC17A7NAPBFLJ14503LOC441168
Genes (30): SULT4A1, FCGR2B, NRGN, FCGR3A, NEFM, NEFL, MS4A4A, NAPB, UBE2C, NPC2, CENPF, CCNB2, SNCG, C2, RAB3A, CLTB, CD68, PHYHIP, OSTF1, AURKA, TNFAIP2, LYN, FCGR2A, VAMP8, DMTN, SLC17A7, TACC3, CXCL2, VSNL1, SERPINB1
